Paper: PMC11705666
Gene lists read by software from the paper's tables and supplementary files (Rummagene). Names were converted to human gene symbols, whatever the organism studied; row order is not kept.

Column: 13062_2025_592_MOESM2_ESM.xlsx-TableS3-TableS3_652_differentially_expressed_Liquid-Liquid_Phase_Separation-Related_Genes
Genes (637): YPEL2 ACTN2 CCDC137 PCLAF CTNNA2 SLC1A3 AARSD1 TP73 CDK3 MEX3A XTBD1 SPHK1 DTNA TPPP2 PDLIM5 ADAM23 MKRN2OS PLK3 FHL2 NPHS1 KIF20B FAM53B PLK1 AKR1C3 GBP2 CDKN3 PABPC1L RECQL4 GRIN1 TCOF1 PDGFRA GSTA4 KIF14 CCNB1 ALDH6A1 TUBG1 YEATS2 TUBA1B CKB PTCD1 KIF23 SPAG5 RASAL1 PKP3 PLCB4 COL9A2 BBS1 TP53I3 GBP1 ZNF365 PCNA LRP12 STK39 PACSIN1 PALM2AKAP2 CPSF4L PFKP GRM2 BAIAP2L2 SPATC1 PEG10 CACYBP GPSM1 SRC GRIN2A AZGP1 SLC4A4 DLGAP2 CNTN1 USP21 S100A1 PYCR1 ALDOA SERPINH1 MYCBPAP KIAA1549 NCAN TERT N4BP2L1 RPL17 TRIM71 TUBB4A PTGES3L ADGRB1 PTTG1 WBP2NL DLG2 TCAP GAP43 PABPC4L CAMK2B HMGB2 LIMK1 NME1 LSM4 UBAP2L SBF1 MTHFD1L CCDC93 DNMT1 SMPD3 VCAN GRIN2C CA12 DDIT4L PYGB GPR158 SORT1 NPM2 PLPPR4 GABBR2 NELFE PLPP3 IKBKE MAP1A GDAP1 COL1A1 HMGA1 PRKAR2B SYP RPL22L1 PHYHIPL CFL2 TNXB BOP1 DCAF13 CAP2 ARHGEF2 SNAI2 AKR1B10 MAT1A NEFL USP54 CCHCR1 CAND2 DBT RAB6B EPPK1 PRPF3 RIMBP3 BCAS1 NCAPG2 ELAVL2 HUNK PLK4 ARL6IP4 RPL36A TUBA3D FOS HAP1 HSPB8 CHML PTPRD ARG1 TOP2A UNC13A ERC2 GSTA2 AURKA GAL KLC2 ATP8A2 ANKS1B TOMM40L ANLN TTK CBR4 CD81 GRIN2D NDRG1 RASGRF2 PLXNA1 NPTX1 EXOSC4 PFDN5 PRC1 CHD1L ABLIM2 MAP2K1 KLF4 SLC25A47 CLTCL1 FAM53A HOPX RHOB LIPE ERLIN1 PTCRA RPL10L TRAF2 SRSF12 PNRC1 SFRP2 LAT ATP1A2 GOLGA7B ACSL4 MAD2L1 AKR1B15 CACNA1G SLC6A4 AGO2 ATAD2 CPAP GPSM2 CTNND2 PIM1 WDR17 FAM50A HECW1 MKI67 EDARADD ASPM ARHGAP44 CEP131 FOSL1 CDC25B VPS45 DPYSL4 NTNG2 VARS2 ICAM5 ATAT1 GPHN CDCA4 C1QC PDLIM7 MCM5 HSPA6 ESR1 KIF5A NRG1 PRR7 DYNLRB1 CCT3 MCM3 GMNN LY6H DDX53 FGG SMARCD3 RBBP8NL NUF2 ACLY SPECC1 VAT1L ATAD3C RNF43 CERKL CA4 PADI2 PDGFRB G6PD CP ENO3 MXD3 CNTNAP1 VGF C3orf85 GNAZ RACGAP1 MAPT XPO5 DDX39B CLUL1 ABLIM3 KBTBD11 CRTAC1 ENOX1 FMN2 ALDH4A1 LRRK2 DMKN RPL30 RANBP3L SLC8A2 ASF1B SFN CNTN2 FTCD FABP5 CDK1 SACK1H PCBP4 NEFH PRR5L APOA1 PEA15 SPART CEND1 BRSK1 EIF4E3 GNAO1 ZCCHC24 AVIL DDX39A ALDH2 DBN1 PCDH17 CLIP2 RAD51 CDC25C PSMD4 FAM110C CKAP2 PADI4 LARP1B AGL PIP5KL1 PSMC3IP FAM241B ELFN2 JUN CAPG TAL2 NTMT2 RBM46 CHEK2 BCAN UHRF1 ORC1 KPNA2 TNR MAP2 PTK7 SSTR3 RAB3C SGO1 SLC5A1 DNM3 SLC39A1 BEGAIN CHAF1B NDRG2 FHL1 CBR3 FZD2 DYNC1I1 CADPS NEK2 ACTC1 AP3B2 PABPC3 DONSON PLPBP SYT5 ZBTB12 RAB4B CLIC3 PFDN6 TKT MCM2 DTL DSTYK NRG2 CPEB3 AIFM3 ATP12A INCENP DDX11 TACC3 PRKCB CCDC34 SQSTM1 HOMER3 OAS2 DCLK1 INAVA CACNB1 SNRPD2 DCX ALB CENPU SH3GL3 FBXL18 COXFA4L2 HHIPL2 HAPLN1 ESYT3 IGFBP4 KIF11 C1orf198 FANCD2 AHNAK2 MAPK11 SYNE1 TUBA3E MBNL2 MISFA KIAA1549L GRIA2 AURKB CENPA RANBP17 CCSAP NEGR1 GSPT2 PSD2 MYEF2 PYCR3 AIF1L KIF2C PHGDH ITGB1BP2 WDR62 RFC4 GPRIN1 KIF5C BLM DOCK3 TTLL3 ELOVL7 CPS1 SAC3D1 FASN SCIN ACTG2 ACSL6 CCNA2 HAGHL ZCCHC12 LIN28B TXN SLC2A1 GLUL MAPK8IP3 SHMT1 KIF18A EGF CPEB1 IGF2BP1 PABPN1 EYA1 SHANK1 ALDH1B1 ZNF793 ANG ADGRL1 FANCI ESPL1 HSF2BP SLC12A5 PDIA2 LMNB1 P2RY12 CA2 RCL1 TUBE1 STIL PTGIR CKAP4 DNAJC6 A2M ARHGAP39 TMEM201 SGSM1 TWIST1 MAGEB2 CRIPTO PYCARD TRPC3 BIRC5 PDE2A LIFR FEZ1 GLS MMP14 ARL2 CACNB4 PLXNA3 CEP55 EEF1A2 FGF23 MAG MCM7 LIMK2 AXIN2 PPP1R27 SNCG SPDL1 MCM4 LMNB2 NTM PRKAA2 PKN1 MTHFD2L ATP4A FANCA DPP6 CLIC5 CEP72 NPBWR1 AKR1D1 FSD1L CHEK1 TPM2 CDH13 NRXN1 ANK3 SGIP1 NRCAM FEN1 SCRIB SMC4 SASS6 CCNE2 KPNA7 TRIM31 ATP2A1 CRAMP1 STX1A ADK CSF1R CACNB3 MANF CDKN2A ZFR2 UGP2 BARD1 SUCLG2 ID1 GRHPR LILRB1 MAP1B SPATS2 ATP6V1C1 NPM3 IGF2BP2 TROAP SYT1 APOD SNAP25 ENPP6 POC1A BSN CDC37L1 RYR2 CITED2 CIP2A CDC20 PLCB1 GNB1L KITLG SNRPB EIF5A2 CAD CHAF1A SFI1 PLCD3 S100A8 AKR1C2 CCDC185 SYN3 MCM6 DIRAS2 PFN4 KIF15 MAEL SNPH CDK5RAP3 PPFIA4 OGDHL IGF2BP3 STUM MSI1 MRAS ADAM22 CELF5 RFC3 CHD5 UCHL1 GTF2H4 CCNF RPL8 FGB PXDNL KAZN GTF2IRD1 LIG1 BSG TBC1D31 ANXA2 ACAA1 MRPL38 ANK1 SIM2 KIFC1 HSPB1 ALS2CL SNRPE HMMR QDPR CLK2 TUBB8B SPTBN2 CAMK2A ZSCAN31 GFAP MTHFD1 PKM CRYAB KRT1 PROCA1 FLNC LGI1 GNA14 NRXN3 MYO1B GATD3 CBX2 CENPF SNX22 LINGO1 BRCA2 SYNPO2 ANXA10 DCDC2 EHD3 CST1 TYRO3 ACTL6B CEP152 NDC80 TRPM3 PLP1 CDCA8 PLCG1 CASKIN1 SORD MPP2 ZSCAN9 F8 ALDOB RAB11FIP4 CEP250 SNX15 LYZ

Column: 13062_2025_592_MOESM2_ESM.xlsx-TableS7-Unnamed_2
Genes (8): MAPT KPNA2 FTCD CBX2 SAC3D1 TXN SLC2A1 DCAF13
